Paper: PMC11232324
Gene lists read by software from the paper's tables and supplementary files (Rummagene). Names were converted to human gene symbols, whatever the organism studied; row order is not kept.

Column: 12964_2024_Article_1722.nxml-Table_1-Gene_name
Genes (11): BAX, CAT, GATA4, GSTP1, HMOX1, IL6, NANOG, POU5F1, SOD2, TLR4, TNNT2
